Source: Rummagene, which extracts columns of genes from supplementary tables. Genes are given as human symbols even where the study used another organism, and not in the table's order.

Genes (23): AVP AGT LRP5 PIK3R1 TACR3 ERAP1 GCH1 LNPEP MME ERAP2 ENPEP CYP11B1 PDE4D DRD5 DDAH1 ADM NOS3 SLC2A5 CYP4F12 NISCH NPPA ACE NPR2
Column: 41467_2021_Article_21301.nxml--Gene_symbol
Caption: of the variant show different expression levels of a gene in one or more tissues4**2**  Metabolism-related genes that may mediate the effect of common noncoding DNA sequence variations on human blood pressureaACEADMAGTAVPCYP11B1CYP4F12DDAH1DRD5ENPEPERAP1ERAP2GCH1LNPEPLRP5MMENISCHNOS3NPPANPR2PDE4DPIK3R1SLC2A5TACR3

Paper: PMC7878744
